Paper: PMC9971904 (part 1 of 2)
Gene lists read by software from the paper's tables and supplementary files (Rummagene). Names were converted to human gene symbols, whatever the organism studied; row order is not kept.

Column: mmc2.xlsx-AxlDC_AD8_vs_AxlDC_mock-gene_name
Caption: differentially expressed genes (DEGs), respectively, when compared with mock controls (Figures 1C, S1C, and **Table S1**)  Table S1. DEGs of primary DC exposed to HIV-1, related to Figure 1
Genes (1321): A2M, ABAT, ABCA2, ABCA5, ABCA6, ABCB10, ABCB4, ABCC1, ABCD2, ABCG1, ABHD10, ABHD11, ABHD6, ABLIM1, ABTB2, ACBD4, ACHE, ACKR3, ACOT11, ACSF2, ACSL1, ACVR1, ACVR1C, ADAMTSL4, ADAP1, ADAR, ADGRE2, ADGRG5, ADK, ADM2, ADORA2A, ADORA2B, ADORA3, ADPRH, ADRA2C, AEN, AFF3, AGFG2, AGRN, AGTRAP, AIF1, AIFM2, AIRE, AK4, AK5, AKAP12, AKT2, ALG2, ALOX15B, ALOX5AP, AMBRA1, AMIGO2, AMN, AMOTL1, AMZ1, ANAPC13, ANGPTL4, ANK3, ANKRD22, ANKRD33B, ANKS6, ANO5, ANXA1, ANXA3, AOAH, AP5Z1, APAF1, APBB3, APOBEC3H, APOL1, AQP3, ARHGAP11A, ARHGAP18, ARHGAP22, ARHGAP6, ARHGAP9, ARHGDIB, ARHGEF2, ARHGEF39, ARID5A, ARK2C, ARL5B, ARL6IP5, ARMC5, ARMC9, ASB2, ASGR1, ASGR2, ASPH, ASPNAT, ATP10A, ATP6V0A2, ATP6V0B, ATP8A1, ATXN1, ATXN7, AUTS2, AVPI1, B3GALNT1, B3GLCT, B4GALNT1, B4GALT5, BAG2, BAHCC1, BAIAP2L1, BANK1, BATF2, BATF3, BBC3, BBS2, BCAR3, BCAT1, BCL2A1, BCL2L1, BCL2L11, BCL2L13, BCL2L14, BCL2L2, BCL7C, BCL9L, BEND5, BEX2, BEX3, BICDL1, BIRC5, BLNK, BLTP3A, BLVRB, BMAL2, BRPF3, BST2, C11orf21, C12orf57, C12orf75, C17orf67, C19orf12, C1orf115, C3orf18, C3orf62, C4orf46, C9orf72, CA11, CA2, CA5B, CABYR, CACFD1, CACNA2D4, CACNB3, CALCRL, CALHM2, CALM2, CAMKK1, CARD10, CARHSP1, CARM1, CARMIL2, CASK, CASP7, CASS4, CASZ1, CAT, CBLN3, CBX7, CCDC102A, CCDC120, CCDC126, CCDC134, CCDC28B, CCDC71L, CCDC8, CCHCR1, CCL1, CCL17, CCL2, CCL22, CCL3, CCL4, CCL5, CCNB1, CCND2, CCND3, CCNE2, CCR1, CCR10, CCR4, CCR7, CCSER1, CD101, CD19, CD1C, CD200R1, CD207, CD22, CD226, CD274, CD300A, CD300C, CD300E, CD300LG, CD302, CD33, CD36, CD38, CD40, CD52, CD69, CD70, CD72, CD74, CD80, CD82, CD83, CD86, CD8A, CD8B, CD9, CDC42EP1, CDCA5, CDH23, CDH24, CDK14, CDK18, CDK2AP2, CDT1, CDYL2, CEACAM1, CEACAM4, CEBPD, CENPV, CEP135, CERKL, CERS1, CERS4, CERS6, CES1, CFAP184, CFD, CGN, CHCT1, CHML, CHPF, CHST12, CHST2, CHST7, CIMAP1B, CKAP4, CKB, CLCF1, CLEC10A, CLEC12A, CLEC2D, CLEC4F, CLIC3, CLNK, CLSTN1, CMPK2, CMTR1, CNIH4, CNKSR1, CNOT8, CNP, CNTNAP1, COL23A1, COL6A1, COL9A2, COMMD10, CORO2B, COX16, CPEB2, CPLX1, CPVL, CPXM1, CRADD, CREB3L1, CRIP2, CROCC, CRYL1, CRYM, CSF1R, CSRNP1, CSRP1, CSRP2, CST7, CSTA, CTC1, CTIF, CTSC, CTTN, CTXN1, CX3CL1, CX3CR1, CXCR1, CXCR2, CXCR3, CXCR5, CYB5A, CYB5B, CYP19A1, CYP1B1, CYP2E1, CYP2J2, CYP7B1, CYS1, CYYR1, DAB2, DACH1, DACT3, DAG1, DBF4B, DBNDD2, DCAKD, DCTN6, DDIAS, DDR1, DDX60, DDX60L, DENND5A, DGAT1, DGAT2, DGKD, DHFR, DHRS13, DHRS3, DHX58, DLG3, DLL4, DMD, DMPK, DNAJC12, DNAJC5B, DNAJC6, DNASE1L3, DNM1, DNMT3A, DOK2, DOK4, DOT1L, DPY19L3, DRAM1, DRC8, DRGX, DROSHA, DSCC1, DSN1, DTX3L, DUSP2, DUSP23, DUSP5, E2F1, EBI3, ECE1, ECHDC1, ECM1, EDA2R, EDARADD, EDN1, EEF1E1, EEPD1, EFCAB11, EFNB1, EGLN3, EGR1, EHD4, EIF2AK2, EIF4EBP1, EIF4ENIF1, ELAVL4, ELK3, ELL2, ELOVL7, EMX1, ENC1, ENDOD1, ENDOG, ENHO, ENO3, ENPP2, ENPP4, ENTPD5, EPAS1, EPB41, EPHB2, EPHX1, EPS8, EPSTI1, ERAP1, ERCC6, ERGIC1, ERN1, ERP27, ETHE1, ETS1, ETV3, ETV3L, ETV5, ETV6, ETV7, EVI2A, EVI5, EXO1, EXTL2, EZH1, EZH2, F13A1, FAHD2B, FAIM, FAM171A1, FAM20C, FAM221A, FAM222B, FAM234B, FANCL, FBLN2, FBXL8, FCER1A, FCER1G, FCGR2B, FCGR2C, FCGRT, FCHSD2, FDXR, FGL2, FILIP1L, FKBP1B, FKBP9, FKRP, FLNB, FLT1, FLT3, FMNL3, FNBP1, FNDC3B, FOS, FPGS, FRMD4B, FSCN1, FSD1L, FSTL1, FUT4, FUT7, FUZ, FYN, FZD1, FZD9, GADD45B, GADD45GIP1, GALM, GALNT2, GALR2, GAS2L1, GAS2L3, GAS6, GATA3, GATM, GBP1, GBP4, GBP5, GCA, GCH1, GDF11, GFOD1, GGT1, GLIPR1, GLT1D1, GLUL, GMPR, GNG4, GNG8, GOLM1, GPC1, GPC5, GPD1, GPNMB, GPR132, GPR146, GPR15, GPR157, GPR162, GPR55, GPRIN3, GPSM1, GPT, GPX1, GPX3, GRAMD1B, GRHL1, GRIN3B, GRINA, GRK3, GRK6, GRTP1, GSAP, GSN, GTF3C4, GTPBP1, GYG2, GYS1, H6PD, HABP4, HACE1, HAMP, HAPLN3, HBEGF, HEBP1, HELLS, HELZ2, HERC2, HERC5, HERC6, HES4, HES6, HESX1, HGSNAT, HHEX, HIP1, HIP1R, HIRA, HLA-DMA, HLA-DMB, HLA-DOA, HLA-DPA1, HLA-DPB1, HLA-DQA1, HLA-DQB1, HLA-DRA, HLA-DRB1, HLA-DRB5, HLX, HMSD, HNMT, HNRNPLL, HOMER1, HOMER3, HOPX, HPCAL1, HRH2, HS3ST1, HSF4, HSH2D, HSPA5, HTR2B, HTR7, HVCN1, HYAL2, HYAL3, IBA57, ICA1, ICAM1, ID3, IER3, IER5, IFI27, IFI35, IFI44, IFI44L, IFI6, IFIH1, IFIT1, IFIT2, IFIT3, IFIT5, IFITM1, IFITM3, IFNLR1, IFT88, IGFBP4, IGFBP7, IGSF3, IGSF8, IKBIP, IKZF4, IL12RB1, IL15, IL15RA, IL1R1, IL1R2, IL1RAP, IL21R, IL36R, ILDR1, IMMP2L, IMPA2, INPP1, INPP5A, INSIG1, INSIG2, INSM2, IPCEF1, IRF1, IRF4, IRF7, IRF9, ISG15, ISG20, ISYNA1, ITGA1, ITGA4, ITGAX, ITGB3, ITGB8, ITPK1, ITPRIPL2, JADE2, JADE3, JAG1, JAG2, JUN, JUP, KANK2, KANSL3, KATNAL1, KCNE3, KCNJ11, KCNK13, KCNK17, KCNK5, KCNN1, KCNN4, KCNQ1, KCTD19, KDM2B, KDR, KIF1C, KIF3A, KIF7, KLC2, KLF3, KLF4, KLHDC7B, KRT16, KSR1, L3MBTL3, L3MBTL4, LAD1, LAG3, LAMP1, LAMP3, LAP3, LAPTM4A, LAPTM4B, LBH, LCLAT1, LDLRAD3, LGALS3BP, LGALS9, LGMN, LIF, LILRB2, LIMS2, LIPG, LMCD1, LMNB1, LMNB2, LOXL4, LPAR5, LPCAT1, LPCAT2, LPIN1, LRFN1, LRP1, LRP12, LRRC1, LRRC25, LRRC3, LRRC61, LRRC75B, LRRC8A, LSR, LST1, LTA4H, LTB, LY6E, LY75, LY86, LYZ, MACC1, MAGIX, MAML2, MAOA, MAP3K14, MAP4K4, MAPK11, MAPK13, MAPK7, MAPK8, MAPKBP1, MAPRE2, MARCKS, MARCKSL1, MAST4, MASTL, MATN2, MBOAT2, MBP, MDK, MEF2C, MELTF, MFGE8, MGLL, MGST1, MICALL1, MIS18BP1, MISO1, MKKS, MMP17, MMP19, MMRN2, MOB3B, MOCOS, MOGS, MOSPD3, MOV10, MPEG1, MPP3, MPP7, MRC1, MRI1, MRM2, MROH6, MS4A14, MS4A6A, MSANTD3, MSI2, MSRB3, MST1R, MT2A, MTFMT, MTHFS, MTM1, MTMR4, MVB12B, MX1, MX2, MXD3, MXRA8, MYBL1, MYBPC2, MYCBP, MYH14, MYO1A, MYO1C, MYO1G, MYO5C, MYRF, N4BP1, NAA25, NACAD, NAGS, NAIP, NANOS1, NAPRT, NAT14, NAV1, NBDY, NCALD, NCF1, NCK2, NCMAP, NCOA7, NCR3, NCS1, NDE1, NDRG2, NDST1, NECTIN1, NEDD4L, NEFM, NEGR1, NEK6, NEK8, NES, NET1, NEXN, NFE2, NFE2L3, NFIL3, NFIX, NFKB1, NFKB2, NFKBIA, NHERF2, NID1, NINL, NLRC4, NLRC5, NLRP1, NNAT, NPDC1, NPL, NPTX2, NR1H3, NR4A3, NR6A1, NRN1, NRP2, NSUN5, NSUN7, NTNG2, NUAK2, NUB1, NUDT1, NUMBL, NXPH3, OAF, OAS1, OAS2, OAS3, OASL, OGT, OPHN1, OPLAH, OPRK1, OPRL1, OSBPL7, OSM, OXT, P2RX1, P2RX5, P2RY10, P3H2, P3H4, P4HA2, PACS1, PACSIN3, PALM3, PAOX, PAPLN, PAQR7, PARD3, PARP10, PARP12, PARP14, PARP9, PARVB, PATL1, PATL2, PAWR, PAX8, PBX4, PCED1B, PCOLCE, PCSK1N, PDCD1LG2, PDE6D, PDE7A, PDE9A, PDIA3, PDK4, PDLIM7, PDZD7, PELI2, PERP, PEX14, PGGT1B, PHACTR1, PHC1, PHF20L1, PHOSPHO1, PHYHD1, PHYKPL, PI4K2B, PID1, PIK3C2B, PIK3R3, PIM3, PIP5K1B, PITX1, PIWIL4, PKIB, PKN1, PKN3, PLA1A, PLAT, PLAUR, PLBD1, PLCD3, PLD4, PLEK2, PLEKHG1, PLEKHG3, PLEKHG6, PLEKHH3, PLEKHN1, PLK2, PLP2, PLS1, PLXDC2, PLXNA4, PLXND1, PMFBP1, PML, PNKD, PNMA1, PNOC, PNP, PNPT1, POPDC2, POU3F1, PPA2, PPARA, PPP1R26, PPT1, PRCP, PRDM11, PRDM8, PRELID1, PRKAB2, PRKAR2B, PRKCD, PRKCE, PRKCZ, PROB1, PROC, PRODH, PROSER2, PRR11, PRR5L, PRRT3, PRSS36, PSMC3IP, PSRC1, PSTPIP1, PTBP3, PTGDR2, PTGDS, PTGIR, PTGS1, PTK2B, PTK7, PTP4A3, PTPN12, PTPN7, PTPRE, PURB, PXDC1, PXK, PXN, QPRT, QTGAL, RAB23, RAB24, RAB32, RAB33A, RAB38, RAB3IP, RAB9A, RABGAP1L, RAC3, RALB, RANBP10, RANGAP1, RASA3, RASAL2, RASGEF1B, RASGRP4, RASSF3, RASSF4, RASSF5, RBCK1, RBFOX2, RBM19, RBPJ, RCAN1, RCAN3, RCC2, RCN1, RCN3, RCSD1, RECQL5, REEP2, REEP5, REL, RELB, REPIN1, RFFL, RGCC, RGS1, RGS18, RGS2, RGS3, RHBDF2, RHBDL3, RHEBL1, RHOC, RHOF, RHOV, RIGI, RIMS3, RIN2, RNASE6, RND2, RNF125, RNF13, RNF144B, RNF149, RNF166, RNF19B, RNF207, RNF213, RNF24, RNF43, ROBO3, RPL22L1, RPP25, RRAS, RRAS2, RSAD2, RTN1, RTN4R, RTP4, RUBCN, RUFY4, RUNX2, RUNX3, RXFP1, RXRA, RYR1, S100A10, S100A14, S100A16, S100A3, S100A4, S100A8, S100A9, S100B, S1PR1, SAMD9, SAMD9L, SAMSN1, SCAMP5, SCARB2, SCGB3A1, SCN9A, SDC2, SDC4, SDCBP, SDSL, SEC14L1, SELENOM, SEMA4C, SEMA4F, SEMA7A, SERPINB1, SERPINB9, SERPINF1, SEZ6, SF3A1, SFI1, SGCB, SGMS2, SH2B2, SH2D3A, SH3BGRL3, SHF, SHISA4, SIAH2, SIGLEC7, SIGLEC9, SIK3, SIRPA, SIT1, SKAP2, SLA, SLAMF7, SLAMF8, SLAMF9, SLC12A3, SLC15A3, SLC15A4, SLC16A6, SLC16A9, SLC17A9, SLC18B1, SLC1A2, SLC20A1, SLC25A37, SLC25A4, SLC27A3, SLC29A4, SLC2A3, SLC30A4, SLC35F3, SLC37A1, SLC37A4, SLC38A5, SLC39A10, SLC40A1, SLC41A2, SLC44A1, SLC48A1, SLC4A3, SLC4A7, SLC5A6, SLC6A6, SLC8A1, SLC9B2, SLCO4A1, SLCO5A1, SLF1, SLFN5, SLITRK4, SMAD7, SMAGP, SMARCA1, SMC2, SMCO4, SMIM13, SMIM8, SMS, SMTNL1, SNCA, SNCG, SNN, SNTA1, SNX11, SNX30, SNX7, SOCS1, SOCS3, SOWAHD, SOX4, SP140, SPATA24, SPATC1, SPATS2L, SPC25, SPHK1, SPIB, SPNS2, SPNS3, SPON2, SPRED2, SRD5A3, SRF, SRGAP2, SRGAP2C, ST3GAL2, ST3GAL5, STAB1, STAC, STAT1, STAT2, STAT4, STAT5A, STAT5B, STEAP3, STEAP4, STMN1, STXBP1, SVIL, SVIP, SWAP70, SYNPO, SYTL3, TBC1D13, TBC1D15, TBC1D4, TBC1D8, TCEA3, TCF3, TCF7, TCN2, TCTN3, TDRD7, TEC, TERF1, TEX264, TEX30, TFEC, TGFBR3L, TGIF1, TGM1, TGM5, THBD, THBS1, THTPA, TIFAB, TIPE1, TIPE3, TJP2, TLCD1, TLE1, TLK2, TLR7, TM6SF1, TMBIM4, TMCC3, TMEM120A, TMEM132A, TMEM134, TMEM139, TMEM140, TMEM204, TMEM229B, TMEM243, TMEM255B, TMEM268, TMEM45A, TMEM51, TMEM63B, TMEM71, TMEM86A, TMEM92, TMEM98, TMTC4, TNFAIP2, TNFAIP3, TNFRSF11A, TNFRSF21, TNFSF10, TNFSF13B, TNFSF14, TNFSF15, TNFSF4, TNFSF9, TNNI1, TNNI2, TNPO1, TNS1, TNS3, TOB1, TOGARAM2, TOR1B, TPM2, TPMT, TPST2, TRAF1, TRAF3IP2, TRAF4, TRAF5, TRAFD1, TRAK2, TRANK1, TRERF1, TRIB1, TRIM14, TRIM16, TRIM56, TRIM69, TRIP10, TRIQK, TRMT6, TSC22D2, TSC22D3, TSHZ1, TSKU, TSPAN15, TSPAN32, TSPAN33, TSPAN6, TTC38, TTC39C, TTC7B, TTF2, TUBA4A, TUBAL3, TUBB2A, TUFT1, TUSC1, TWSG1, TXN, TXNDC12, UAP1L1, UBA7, UBAC2, UBASH3B, UBE2L6, UBQLN4, UCHL1, UHRF1, UNC5B, UNKL, UPB1, USP18, UTF1, VAV2, VAV3, VAX2, VENTX, VMO1, VOPP1, VPS35, VSIG4, VWA7, WDFY3, WDR26, WDR59, WEE1, WNT10A, WWC3, XAF1, XPNPEP2, XPO6, YEATS2, YPEL3, ZBP1, ZC3H7B, ZDHHC18, ZDHHC21, ZER1, ZFP36L1, ZFP41, ZFTA, ZFYVE26, ZNF107, ZNF219, ZNF280C, ZNF287, ZNF366, ZNF385C, ZNF439, ZNF620, ZNF660, ZNF714, ZNF782, ZNF805, ZNF827, ZNFX1, ZNRF1, ZSCAN2, ZSWIM6

Column: mmc2.xlsx-AxlDC_AD8vpx_vs_AxlDC_mock-gene_name
Caption: differentially expressed genes (DEGs), respectively, when compared with mock controls (Figures 1C, S1C, and **Table S1**)  Table S1. DEGs of primary DC exposed to HIV-1, related to Figure 1
Genes (1931): A2M, ABCA2, ABCA5, ABCA6, ABCB10, ABCC1, ABCD2, ABCG1, ABHD10, ABHD11, ABI3, ABTB2, ACAD8, ACBD4, ACHE, ACKR3, ACOT11, ACSF2, ACSL1, ACTA2, ACTG1, ACVR1C, ADAM33, ADAP1, ADAR, ADCY9, ADGRE2, ADGRG5, ADHFE1, ADIPOR2, ADK, ADM, ADM2, ADORA1, ADORA2A, ADORA2B, ADORA3, ADPRH, ADRA2C, AEN, AFF3, AGFG2, AGRN, AGTRAP, AIDA, AIF1, AIFM2, AIP, AIRE, AK4, AK5, AK8, AKAP7, AKT1S1, AKT2, ALG2, ALOX15B, ALOX5AP, ALPK2, AMBRA1, AMIGO2, AMN, AMOTL1, AMPD2, AMPD3, AMZ1, ANAPC13, ANGPTL4, ANK3, ANKEF1, ANKFY1, ANKIB1, ANKRD13B, ANKRD22, ANKRD28, ANKRD33B, ANKRD37, ANKRD39, ANKRD6, ANO5, ANO9, ANPEP, ANXA1, ANXA3, ANXA6, AOAH, AP5Z1, APAF1, APBB1IP, APBB3, APEX1, APOBEC3A, APOBEC3F, APOBEC3H, APOL1, APOL4, APOL6, APPL2, AQP3, ARAP2, ARHGAP11A, ARHGAP18, ARHGAP22, ARHGAP9, ARHGDIB, ARHGEF11, ARHGEF2, ARHGEF39, ARID3B, ARID5A, ARK2C, ARL3, ARL4D, ARL5A, ARL5B, ARL6IP5, ARMC9, ARPIN, ARRDC3, ARSG, ASB13, ASF1A, ASGR1, ASGR2, ASPH, ASPNAT, ATF3, ATL1, ATP10A, ATP13A1, ATP1B1, ATP2B1, ATP2B4, ATP2C1, ATP6V0A2, ATP6V0B, ATP8A1, ATP8B2, ATXN2L, ATXN7, AUTS2, AVPI1, AZI2, B3GALNT1, B3GLCT, B3GNT2, B4GALNT1, B4GALT5, B4GAT1, BACH1, BAG2, BAHCC1, BAIAP2L1, BANK1, BATF2, BATF3, BAZ2A, BBC3, BBS12, BBS2, BCAR3, BCAT1, BCL2, BCL2A1, BCL2L1, BCL2L11, BCL2L13, BCL2L14, BCL2L2, BCL7A, BCL9L, BDH1, BEND6, BEX2, BEX3, BICDL1, BIRC3, BIRC5, BIVM, BLNK, BLTP3A, BLVRA, BLVRB, BMAL2, BRAF, BRI3BP, BRICD5, BRIP1, BRPF3, BSPRY, BST2, BTG1, BTG2, BTG3, BTLA, BTN3A3, BUB1, C11orf21, C11orf68, C11orf71, C12orf75, C15orf61, C17orf67, C19orf12, C19orf81, C1orf115, C1orf162, C21orf91, C4orf46, CA11, CA5B, CABLES1, CABLES2, CACNA2D4, CACNB3, CALCRL, CALHM2, CALM2, CAMK1, CAMK1G, CAMK2G, CAMKK1, CAPRIN2, CARD10, CARD11, CARHSP1, CARM1, CARMIL1, CARMIL2, CASK, CASP7, CASZ1, CAT, CATSPER1, CBLN3, CBX2, CBX7, CC2D1B, CCDC102A, CCDC107, CCDC112, CCDC120, CCDC126, CCDC134, CCDC136, CCDC18, CCDC28B, CCDC71L, CCDC8, CCHCR1, CCL1, CCL13, CCL17, CCL19, CCL2, CCL22, CCL3, CCL4, CCL4L2, CCL5, CCNA1, CCND1, CCND3, CCNE1, CCNE2, CCNJ, CCNT2, CCR1, CCR10, CCR2, CCR4, CCR5, CCR7, CCRL2, CCSER2, CD101, CD109, CD14, CD19, CD1A, CD2, CD200, CD200R1, CD207, CD22, CD226, CD27, CD274, CD300A, CD300C, CD300E, CD300LB, CD300LG, CD302, CD320, CD33, CD38, CD40, CD5, CD52, CD69, CD70, CD72, CD80, CD82, CD83, CD86, CD8A, CD8B, CD9, CDC123, CDC42EP1, CDCA5, CDCP1, CDH24, CDIP1, CDK16, CDK17, CDK18, CDK2AP2, CDK5, CDKN1B, CDR2L, CDYL2, CEACAM1, CEBPA, CENPX, CEP135, CERK, CERKL, CERS1, CERS4, CERS6, CFAP184, CFAP73, CFD, CFLAR, CGN, CHCT1, CHID1, CHML, CHMP5, CHPF, CHST12, CHST2, CHST7, CIB1, CIITA, CIMAP1B, CITED2, CITED4, CKAP4, CKB, CLCF1, CLEC10A, CLEC11A, CLEC12A, CLEC2D, CLEC4A, CLEC4F, CLEC6A, CLIC3, CLIC5, CLPTM1, CLSPN, CMPK2, CMTM3, CMTR1, CNIH4, CNOT8, CNP, CNTNAP1, COL23A1, COL6A1, COL6A2, COL9A2, COL9A3, COMMD10, COMMD8, COMMD9, COPS3, CORO1C, CORO2B, COTL1, COX16, COXFA4L3, CPAP, CPEB2, CPED1, CPLX1, CPNE2, CPOX, CPPED1, CPVL, CRADD, CREB3L1, CREBRF, CRIP3, CRYBG3, CRYL1, CSF1, CSF1R, CSF2, CSNK1G3, CSRNP1, CSRNP2, CSRP1, CSRP2, CSTA, CTC1, CTIF, CTNNBIP1, CTTN, CTXN1, CX3CL1, CXCL10, CXCL11, CXCL3, CXCL8, CXCR1, CXCR2, CXCR3, CXCR4, CXCR5, CYB5B, CYP19A1, CYP2E1, CYP2S1, CYP7B1, CYS1, CYTIP, CYYR1, DAB2, DACT3, DBF4B, DBN1, DBNDD2, DBP, DCAF12, DCLRE1B, DDR1, DDX60, DDX60L, DENND4A, DENND5A, DEPTOR, DFFB, DGAT2, DGKD, DGKE, DHRS3, DHRS9, DHX58, DIP2B, DLG3, DLL4, DLST, DMD, DMPK, DMRTA2, DNAAF10, DNAJB4, DNAJC12, DNAJC5B, DNAJC6, DNMT3A, DOK2, DOK3, DOK4, DOT1L, DPCD, DRAM1, DRGX, DROSHA, DSCC1, DSTN, DTNA, DTWD1, DTX1, DTX3L, DTX4, DUSP1, DUSP16, DUSP2, DUSP23, DUSP5, DUSP7, DUSP8, DYNLT1, DYRK2, DZIP1L, E2F1, EBF4, EBI3, EBP, ECE1, ECHDC1, ECI2, ECM1, EDA2R, EDARADD, EDN1, EEF1E1, EEPD1, EFCAB11, EGLN3, EGR1, EHD2, EHD4, EIF2AK2, EIF4EBP1, ELAVL4, ELF4, ELK3, ELOVL3, ELOVL7, EMID1, EMX1, ENC1, ENDOD1, ENDOG, ENOX1, ENPP2, ENPP4, ENTPD5, ENTPD6, EPB41, EPHB2, EPHX1, EPM2AIP1, EPS15L1, EPSTI1, ERAP1, ERCC1, ERGIC1, ERLN, ERN1, ERP27, ESPL1, ETHE1, ETS1, ETV2, ETV3, ETV3L, ETV5, ETV6, ETV7, EVI5, EXO1, EXOSC9, EXPH5, EXT1, EXTL2, EZH2, F13A1, FADS1, FAHD2A, FAM114A1, FAM117B, FAM131C, FAM171A1, FAM20C, FAM222B, FAM234B, FAM78A, FAM81A, FANCE, FANCL, FBLN2, FBXL8, FBXO25, FBXO32, FBXO36, FCER1A, FCER1G, FCGR2B, FCGRT, FCHSD2, FCMR, FDXR, FES, FEZ1, FFAR4, FGGY, FILIP1L, FKRP, FLI1, FLNB, FLT3, FMNL2, FMNL3, FNBP1, FNDC3A, FNDC3B, FOS, FOSB, FOSL1, FOSL2, FOXC1, FOXP1, FPGS, FRAT1, FRAT2, FRMD4B, FSCN1, FSD1L, FSTL1, FUT4, FUT7, FXN, FYN, FZD1, FZD5, FZD6, FZD7, FZD9, FZR1, G0S2, GAB3, GABRR2, GADD45B, GADD45G, GADD45GIP1, GALNT2, GALNT3, GAMT, GAS2L1, GAS2L3, GAS6, GATA3, GATAD2B, GATM, GBP1, GBP4, GBP5, GCGR, GCH1, GCHFR, GCNT2, GEMIN4, GEN1, GGN, GGT1, GHRL, GIMAP8, GIPR, GKAP1, GLCE, GLIPR1, GLRX, GLRX2, GLT1D1, GLTP, GM2A, GMPR, GNA13, GNG11, GNG8, GNS, GOLM1, GPD1, GPD2, GPN3, GPNMB, GPR107, GPR132, GPR15, GPR157, GPR162, GPR180, GPR55, GPR82, GPR84, GPRIN3, GPSM1, GPT, GRAMD1B, GRAMD4, GRB10, GRHL1, GRIN3B, GRINA, GRK3, GRK6, GRPEL1, GRSF1, GRTP1, GSK3B, GSN, GSTM3, GTF3A, GTPBP1, GTPBP2, GYG1, GYG2, GYS1, H6PD, HABP4, HADH, HAMP, HAPLN3, HAUS1, HCFC1, HDDC2, HDX, HEATR5B, HEBP1, HELB, HELZ2, HENMT1, HERC2, HERC5, HERC6, HES4, HES6, HESX1, HEXB, HGSNAT, HHEX, HIC1, HILPDA, HIP1, HIP1R, HIRA, HIVEP2, HLA-C, HLA-DMA, HLA-DMB, HLA-DOA, HLA-DPA1, HLA-DPB1, HLA-DQB1, HLA-DRA, HLA-DRB1, HLA-DRB5, HLA-F, HLTF, HLX, HMSD, HNMT, HNRNPA0, HOMER1, HOMER3, HOPX, HOXA10, HOXA9, HPCAL1, HPF1, HPS3, HRH2, HS3ST1, HSF4, HSH2D, HTR2B, HUWE1, HYAL2, HYAL3, IBA57, ICAM1, ID3, IDO1, IDO2, IER3, IER5, IFFO2, IFI27, IFI35, IFI44, IFI44L, IFI6, IFIH1, IFIT1, IFIT2, IFIT3, IFIT5, IFITM1, IFITM3, IFNB1, IFNGR1, IFNL1, IFNL2, IFNL3, IFNLR1, IFT38, IFT88, IGFBP4, IGFBP7, IGSF3, IGSF6, IGSF8, IKBIP, IKBKE, IKZF2, IL12A, IL15, IL15RA, IL16, IL18, IL18RAP, IL1A, IL1R2, IL21R, IL23A, IL24, IL27, IL2RA, IL36G, IL7, ILDR1, IMMP2L, IMPA2, INHBA, INPP5A, INPP5B, INSIG2, INSM1, INSM2, IPCEF1, IRAK2, IRF1, IRF4, IRF6, IRF7, IRF9, ISCA1, ISCA2, ISG15, ISG20, ISYNA1, ITCH, ITGA1, ITGAX, ITGB8, ITPKC, ITPR3, ITPRIP, ITPRIPL2, JADE2, JADE3, JUN, JUNB, JUP, KANK2, KANK3, KANSL3, KANTR, KATNB1, KCNA3, KCNE3, KCNK13, KCNK17, KCNK5, KCNN1, KCNN4, KCNQ1, KCTD14, KCTD19, KCTD6, KDM6A, KDM6B, KDM7A, KHNYN, KIAA0040, KIF16B, KIF1C, KIF27, KIF3B, KIF7, KIZ, KLC2, KLF11, KLF2, KLF3, KLF6, KLF7, KLHDC7B, KLHL13, KRT16, KRT8, KSR1, L1CAM, L3MBTL4, LACC1, LAD1, LAG3, LAIR1, LAMC1, LAMP1, LAMP3, LAP3, LAPTM4B, LBH, LCLAT1, LCOR, LDHD, LDLR, LDLRAD3, LDLRAD4, LEKR1, LEO1, LGALS3BP, LGALS9, LIF, LILRA5, LILRB1, LILRB2, LIMD2, LIMS1, LINGO3, LIPG, LMCD1, LMNB1, LMNB2, LOXL4, LPAR5, LPCAT2, LPIN1, LPIN2, LRIG1, LRP1, LRP12, LRRC1, LRRC14B, LRRC23, LRRC25, LRRC3, LRRC32, LRRC8A, LRSAM1, LSR, LST1, LTA, LTA4H, LTB, LY6E, LY6G5C, LY75, LY86, LYL1, LYN, LYRM9, LYSMD2, LYST, MACC1, MAFF, MAGEF1, MAGEH1, MAGIX, MALT1, MAML2, MAML3, MAMLD1, MAOA, MAP2K6, MAP3K14, MAP3K8, MAP4K4, MAPK11, MAPK13, MAPK7, MAPK8, MAPK9, MAPKBP1, MAPRE2, MARCKS, MARCKSL1, MAST4, MASTL, MATN2, MB21D2, MBNL2, MBOAT2, MBP, MBTD1, MCL1, MCOLN1, MDFIC, MDK, MDM2, MELK, METTL4, METTL9, MFN1, MFSD2A, MGLL, MIA3, MICAL3, MICALL1, MINDY2, MIS18BP1, MISO1, MKKS, MLEC, MLLT6, MLX, MMP19, MNDA, MOB1B, MOCOS, MOCS2, MOGS, MOSPD3, MOV10, MPEG1, MPP3, MPP7, MRM2, MROH6, MRPL34, MRPS26, MRPS34, MS4A6A, MSH2, MSI2, MST1R, MT2A, MTFMT, MTFR2, MTHFD2L, MTM1, MTMR4, MVB12B, MX1, MX2, MXD1, MXRA8, MYBPC2, MYCBP, MYH14, MYLIP, MYO19, MYO1A, MYO1C, MYO1F, MYO1G, MYO5C, MYO7B, MYOF, MYRF, MYRFL, N4BP1, NAA16, NAA25, NAA60, NAALADL1, NABP1, NACAD, NAGS, NAIP, NAMPT, NANOS1, NAPA, NAPRT, NAT14, NBDY, NBL1, NCAPH, NCF1, NCK2, NCMAP, NCOA7, NCR3, NCR3LG1, NCS1, NDE1, NDRG2, NDST1, NDUFC2, NECTIN1, NECTIN2, NEDD4L, NEDD9, NEFM, NEK6, NEK8, NET1, NEURL3, NEXN, NFAM1, NFE2, NFE2L1, NFE2L3, NFIL3, NFIX, NFKB1, NFKB2, NFKBIA, NFKBID, NFKBIZ, NHERF1, NHERF2, NID1, NINL, NKAPL, NLRC4, NLRC5, NLRP3, NME4, NMI, NNAT, NPC1, NPDC1, NPRL2, NPTX2, NR1D2, NR1H3, NR2F6, NR3C1, NR4A1, NR4A2, NR4A3, NR6A1, NRARP, NRGN, NRN1, NRP2, NSUN5, NSUN7, NT5C3A, NT5DC2, NTHL1, NTN1, NTNG2, NUAK2, NUB1, NUDT1, NUDT12, NUDT19, NUMBL, NUP58, NXPH3, OAF, OAS1, OAS2, OAS3, OASL, OFD1, OGT, OPLAH, OPRL1, ORMDL3, OSM, OTUD1, OTUD4, OXT, P2RX5, P2RY10, P3H4, P4HA2, PACS1, PACSIN3, PAGR1, PALM, PALM3, PAPLN, PARD3, PARP10, PARP11, PARP12, PARP14, PARP8, PARP9, PARVB, PARVG, PATL1, PATL2, PAWR, PBX4, PCED1B, PCGF5, PCMTD1, PCNT, PCNX3, PCOLCE, PCSK1N, PDCD1, PDCD1LG2, PDCL3, PDE4B, PDE6D, PDE7A, PDE7B, PDE9A, PDGFA, PDGFB, PDGFRL, PDK4, PDLIM2, PDLIM7, PDP1, PDZD7, PEAK1, PELI1, PELI2, PERP, PEX14, PGAP1, PGGT1B, PHACTR1, PHACTR2, PHC1, PHF11, PHF13, PHF20L1, PHLDA1, PHLDB1, PHOSPHO1, PHYKPL, PI4K2B, PIK3C2B, PIK3CB, PIK3R1, PIK3R5, PIM2, PIM3, PIP5K1B, PIPOX, PITX1, PIWIL4, PKIB, PKN3, PKP2, PLA1A, PLA2G12A, PLA2G15, PLA2G6, PLAGL2, PLAT, PLAUR, PLBD1, PLCB2, PLCB4, PLCD3, PLCL1, PLEK2, PLEKHA4, PLEKHF1, PLEKHG1, PLEKHG3, PLEKHG6, PLEKHH1, PLEKHH3, PLEKHN1, PLK2, PLP2, PLS1, PLS3, PLXDC2, PLXNA3, PLXND1, PMAIP1, PML, PNMA1, PNOC, PNP, PNPT1, POGZ, POLR3F, POLR3K, POMGNT2, PON2, POPDC2, POU2F1, POU3F1, PPA1, PPA2, PPARA, PPFIBP1, PPIL3, PPM1J, PPM1K, PPP1R15A, PPP1R15B, PPP1R26, PPT1, PRADC1, PRCP, PRDM1, PRDM11, PRDM8, PRELID1, PRKAB2, PRKAR1B, PRKCE, PRKCH, PRKCQ, PRKCZ, PRMT7, PROB1, PROC, PRODH, PROS1, PROSER2, PRR11, PRR5L, PRR7, PRRT3, PRSS36, PSD, PSD3, PSMC3IP, PSRC1, PSTPIP1, PTBP3, PTGDR2, PTGDS, PTGER4, PTGIR, PTGS1, PTGS2, PTK2B, PTK6, PTP4A3, PTPDC1, PTPN1, PTPN12, PTPN7, PTPRE, PTPRO, PTS, PURB, PUS10, PUSL1, PWWP2B, PXDC1, PXK, PXN, PYCR1, PYGL, QPRT, QTGAL, RAB15, RAB21, RAB23, RAB24, RAB29, RAB31, RAB32, RAB33A, RAB35, RAB37, RAB38, RAB3IP, RAB8B, RAB9A, RABGAP1L, RAC3, RALB, RANBP10, RANBP3L, RANBP9, RANGAP1, RASA3, RASAL2, RASGEF1B, RASGRP3, RASGRP4, RASSF3, RASSF4, RBBP6, RBCK1, RBFOX2, RBM19, RBM43, RBM47, RBPJ, RCAN1, RCN1, RCSD1, RECQL5, REEP2, REEP4, REEP5, REEP6, REL, RELA, RELB, REPIN1, REPS2, RET, RFFL, RFTN1, RGCC, RGL1, RGS1, RGS12, RGS14, RGS18, RGS19, RHBDF2, RHBDL3, RHEBL1, RHOC, RHOV, RIBC2, RIGI, RIMKLB, RIN2, RIPK2, RNASE6, RNASEL, RNASET2, RND1, RND2, RNF125, RNF130, RNF144B, RNF149, RNF166, RNF19B, RNF207, RNF213, RNF24, RNF31, RNF43, RNF44, ROBO1, ROBO3, ROGDI, RPA1, RPGR, RPL39L, RPP25, RPS27L, RPS6KC1, RRAD, RRAS, RRAS2, RSAD2, RTP4, RUBCN, RUFY4, RUMY1, RUMY2, RUNX2, RUNX3, RXFP4, RXRA, RYR1, S100A14, S100A16, S100A3, S100A4, S100A8, S100B, S1PR1, SAMD4A, SAMD9, SAMD9L, SAMSN1, SAR1A, SARM1, SAT1, SBK1, SCAF1, SCAMP1, SCAMP5, SCARB1, SCARB2, SCN9A, SCT, SDC4, SEC14L1, SELENOM, SEMA4C, SEMA4F, SEMA7A, SERPINB1, SERPINB9, SERPIND1, SERPINF1, SERPING1, SEZ6, SGCB, SGK1, SGMS1, SGMS2, SGO1, SGSH, SH2B3, SH2D2A, SH2D3A, SH2D3C, SH2D4A, SH3BGRL3, SH3BP4, SH3YL1, SHCBP1, SHISA4, SIAH2, SIGLEC1, SIGLEC10, SIGLEC7, SIGLEC9, SIK3, SIRPA, SIRPB2, SIRT4, SIT1, SKAP1, SKAP2, SKP2, SLA, SLAMF7, SLAMF8, SLAMF9, SLC12A3, SLC15A4, SLC16A7, SLC16A9, SLC17A9, SLC18B1, SLC19A1, SLC1A2, SLC1A3, SLC20A1, SLC25A25, SLC25A28, SLC25A37, SLC25A4, SLC25A40, SLC26A11, SLC27A3, SLC29A3, SLC29A4, SLC2A13, SLC2A3, SLC35A1, SLC35A4, SLC35F3, SLC37A1, SLC37A4, SLC38A5, SLC41A1, SLC41A2, SLC43A1, SLC44A1, SLC46A2, SLC4A10, SLC4A3, SLC4A7, SLC5A6, SLC6A6, SLC7A1, SLC8A1, SLC9A8, SLC9B2, SLCO5A1, SLF1, SLFN12, SLFN5, SLIT1, SLITRK4, SMAD6, SMAD7, SMAGP, SMARCA1, SMC2, SMG7, SMIM8, SMNDC1, SMPD2, SMPD3, SMS, SMTNL1, SMURF1, SNAI1, SNAI3, SNCA, SNCG, SNN, SNRNP25, SNTB2, SNX11, SNX21, SNX30, SOCS1, SOCS2, SOCS3, SOWAHD, SOX4, SP110, SP140, SP140L, SPATA24, SPATA7, SPATC1, SPATS2L, SPC25, SPHK1, SPIRE1, SPNS2, SPNS3, SPOCD1, SPON2, SPP1, SPPL2A, SPRED2, SPRY1, SPRY2, SPRYD4, SQSTM1, SRC, SRD5A1, SRF, SRGAP2, SRGAP2C, SRPK2, SRSF6, SSH1, SSRP1, ST3GAL2, ST3GAL5, ST3GAL6, ST6GALNAC2, ST8SIA4, STAC, STAP2, STARD8, STAT1, STAT2, STAT3, STAT4, STAT5A, STAT5B, STEAP4, STK32C, STMN1, STX11, STX17, STXBP1, SUPT3H, SUSD3, SVIL, SVIP, SWAP70, SWT1, SYCP3, SYK, SYNPO, SYNPO2, SYTL3, SZRD1, TACC3, TAF4B, TAF5L, TAP1, TAPBP, TAX1BP3, TBC1D1, TBC1D10C, TBC1D13, TBC1D14, TBC1D17, TBC1D31, TBC1D4, TBX21, TCAF2, TCEA3, TCF7, TCHH, TCN2, TCP11L1, TDRD7, TECPR2, TERF1, TESPA1, TEX14, TEX264, TEX30, TFEC, TFPI2, TGFBI, TGIF1, TGM1, TGM5, THAP3, THBS1, THRB, THTPA, THYN1, TICAM1, TIGAR, TIPE2, TIPE3, TJP2, TK2, TKTL1, TLCD1, TLE1, TLK2, TLR7, TM6SF1, TMBIM4, TMCC2, TMCC3, TMED8, TMEM106A, TMEM120A, TMEM121, TMEM123, TMEM134, TMEM139, TMEM140, TMEM14A, TMEM154, TMEM156, TMEM182, TMEM204, TMEM216, TMEM229B, TMEM243, TMEM255B, TMEM268, TMEM45A, TMEM51, TMEM63B, TMEM67, TMEM70, TMEM71, TMEM86A, TMEM92, TMEM98, TMOD2, TMPRSS13, TMSB4Y, TMTC4, TNF, TNFAIP2, TNFAIP3, TNFAIP6, TNFRSF10B, TNFRSF11A, TNFRSF9, TNFSF10, TNFSF13B, TNFSF15, TNFSF4, TNFSF9, TNIP1, TNNI2, TNPO2, TOB1, TOGARAM2, TOP1MT, TOR1AIP2, TOR1B, TOX, TP53INP2, TPM2, TPMT, TPST2, TRAF1, TRAF3IP2, TRAF4, TRAF5, TRAFD1, TRAK2, TRANK1, TRDMT1, TRERF1, TRIB1, TRIB2, TRIM14, TRIM16, TRIM21, TRIM22, TRIM25, TRIM26, TRIM46, TRIM56, TRIM69, TRIP10, TRIQK, TRMT6, TRMT61A, TSC22D1, TSC22D2, TSC22D3, TSC22D4, TSHZ1, TSKU, TSNAX, TSPAN13, TSPAN15, TSPAN32, TSPAN33, TSPAN6, TSPOAP1, TSPYL4, TST, TTC28, TTC3, TTC38, TTC39C, TTC8, TTF2, TTLL1, TTLL5, TUBA4A, TUBAL3, TUBB2A, TUFT1, TWSG1, TXN, TXNDC12, UAP1L1, UBA7, UBALD2, UBASH3B, UBE2L6, UBE2T, UBE3D, UBQLN4, UCHL1, UGGT2, UHRF1, ULK4, UNC5B, UNC93B1, UNKL, UPB1, UQCC3, USP12, USP13, USP18, USP25, USP28, UTF1, VAMP8, VASH1, VAV2, VAX2, VDR, VEGFC, VIPR1, VOPP1, VPS26B, VPS35, VPS37B, VSIG4, VSIR, VTN, VWA7, WDFY1, WDR54, WDR59, WEE1, WHRN, WNT10A, WWC3, XAF1, XIRP1, XPO6, XRN1, XYLB, YEATS2, YPEL3, ZBP1, ZBTB10, ZBTB18, ZBTB21, ZBTB32, ZBTB43, ZBTB5, ZC3H12A, ZC3H7B, ZC3HAV1, ZCCHC2, ZCCHC3, ZDHHC18, ZDHHC20, ZER1, ZFAND3, ZFP30, ZFP36L1, ZFP36L2, ZFP41, ZFP69, ZFPM2, ZFTA, ZFYVE26, ZKSCAN8, ZMIZ2, ZNF100, ZNF107, ZNF175, ZNF219, ZNF260, ZNF267, ZNF280C, ZNF287, ZNF318, ZNF32, ZNF34, ZNF354A, ZNF354C, ZNF385A, ZNF385C, ZNF439, ZNF443, ZNF460, ZNF485, ZNF487, ZNF496, ZNF563, ZNF620, ZNF641, ZNF652, ZNF660, ZNF687, ZNF703, ZNF714, ZNF76, ZNF780A, ZNF79, ZNF792, ZNF799, ZNF805, ZNF827, ZNF844, ZNF862, ZNF93, ZNFX1, ZNG1B, ZNG1E, ZNRF1, ZSCAN12, ZSCAN2, ZSCAN5A, ZSWIM7
